Paper: PMC5542207
Source: Rummagene, which extracts columns of genes from supplementary tables. Genes are given as human symbols even where the study used another organism, and not in the table's order.

Column: oncotarget-08-45544.nxml--Gene
Caption: EGFR, EpCAM, ESR1, HER2, IGF1R, and KRT19 (full names can be found in Table **3**)  Included genes in TATAA Biocenter gene panel and the association between BL gene expression of each marker and PFS, OS and early PD. 38 breast cancer related genes and nine reference genes were included in the analysisAKT2ALDH1CCND1CD24L4CD44aCDH1CTSDaEGFRaEpCAMESR1aFOXOHDAC2HER2IBSP1IGF1RaKi67aKIaKRASKRT19METmTORMUC1aMycPARPPGRPI3KCAPTENRAD51SATB1SCGB2A/MAMTOP2ATP53Twist1UPAaVEGFAVEGFR1VEGFR2aVIMaACTBB2MGAPDHHPRT1PPIARPLPTBPUBCYWHAZ
Genes (25): ACTB, AKT2, ALDH1A1, B2M, CCND1, CDH1, ERBB2, FLT1, GAPDH, HDAC2, HPRT1, KRAS, KRT19, MET, PGR, PPIA, PTEN, RAD51, SATB1, TBP, TOP2A, TP53, UBC, VEGFA, YWHAZ
